Paper: PMC7352938
Source: Rummagene, which extracts columns of genes from supplementary tables. Genes are given as human symbols even where the study used another organism, and not in the table's order.

Column: cancers-12-01534.nxml--Gene
Caption: CP-DM + DM was illustrated by the area under curve (AUC) values listed in **Table 2**  AUC of protein candidates in the testing cohortAPOA4CD14CLEC3BGSNHRGITIH3KLKB1LRG1SERPINF1SERPING1TIMP1CA19.9
Genes (11): APOA4, CD14, CLEC3B, GSN, HRG, ITIH3, KLKB1, LRG1, SERPINF1, SERPING1, TIMP1
